Paper: PMC6175644
Source: Rummagene, which extracts columns of genes from supplementary tables. Genes are given as human symbols even where the study used another organism, and not in the table's order.

Column: v1.xml-Table_5-Gene
Genes (6): BACH2 CD55 CD70 EXTL3 HYOU1 RELA
